Source: Rummagene, which extracts columns of genes from supplementary tables. Genes are given as human symbols even where the study used another organism, and not in the table's order.

Genes (14): BCL2 CCL15 CCL16 CCL21 CXCL10 CXCR1 IFNA1 IL1A IL4 IL6R IL9R MAPK8 MBL2 TLR8
Column: v1.xml-Table_2-Gene_symbol

Paper: PMC7396156
